Paper: PMC3933440
Source: Rummagene, which extracts columns of genes from supplementary tables. Genes are given as human symbols even where the study used another organism, and not in the table's order.

Column: Cell-J-16-63.pdf-3-Genes
Genes (7): ACTB, CXCR4, FOXA2, GAPDH, SOX1, SOX17, SOX7
